Gene lists read by software from the paper's tables and supplementary files (Rummagene). Names were converted to human gene symbols, whatever the organism studied; row order is not kept.

Genes (207): ABHD1, ACR, ACRBP, ACRV1, ACSBG2, ACTL7A, ACTRT2, ADAM29, AKAP1, AKAP4, ALLC, ANKRD53, ANTXRL, APOBEC4, AQP5, ARMC12, ATP1A3, ATP1A4, BANF2, BPIFA3, C10orf62, C16orf78, C16orf82, C1orf94, C22orf23, C3orf22, C5orf52, C8orf74, CA2, CABS1, CABYR, CAPN11, CAPZA3, CATSPER1, CATSPERG, CBY2, CCDC116, CCDC159, CCDC182, CCDC196, CCDC197, CCIN, CFAP107, CFAP77, CFAP97D1, CHD5, CIMAP1A, CIMAP1C, CIMIP1, CIMIP2A, CLPB, CPA5, CRISP2, CXorf65, DEFB121, DKKL1, DNAAF3, DNAAF8, DNAH17, DNAI2, DRC5, DRC7, EIF4E, FAM186B, FAM187B, FANCD2OS, FBXO24, FER1L5, FIMP1, FNDC8, FOXM1, FSCB, FSCN3, FTMT, GALNTL5, GAPDHS, GARIN1A, GARIN1B, GARIN2, GARIN3, GARIN5B, GARIN6, GGN, GGTLC2, GLT1D1, GLT6D1, GSG1, GTSF1L, GUCA1A, HIPK4, HSPA1L, IL13, IQCN, IRGC, KCTD19, KIF2B, KLHL10, LAMP3, LELP1, LIAT1, LIPE, LRRC46, LRRC52, LRWD1, LYZL1, LYZL2, LYZL6, MARCHF10, MARCHF11, MPC1L, MS4A6E, MUC1, MYCBPAP, NR4A2, NSUN4, OAZ3, ODF1, OTUB2, PCSK4, PCYT2, PFKP, PGK2, PHKG2, PHOSPHO1, PLK1, POM121L2, PPM1J, PRM1, PRM2, PROCA1, PRPH, PRR30, PRSS37, PRSS54, PRSS58, RFX2, RND2, RNF151, RSPH6A, SAMD4A, SAXO1, SAXO4, SAXO5, SIRPD, SLC36A3, SLFNL1, SMCP, SOFU1, SOX30, SPACA4, SPACA7, SPACDR, SPATA12, SPATA18, SPATA19, SPATA20, SPATA3, SPATA31F3, SPATA31G1, SPATA46, SPEM2, SPMAP2, SPMIP6, SPTBN2, ST6GALNAC2, STPG3, SUN5, TBATA, TBC1D21, TEKT2, TEKT3, TEKT5, TEX35, TEX38, TEX44, TEX55, TIPE1, TMCO5A, TMEM270, TMEM31, TNP1, TP53TG5, TPPP2, TRIM42, TSKS, TSPAN1, TSPAN16, TSSK3, TSSK6, TTLL13, TTLL2, TULP2, TXNDC2, UBL4B, UBQLN3, UBQLNL, USP2, VWA3B, WDR38, WDR62, ZBTB32, ZC2HC1B, ZDHHC19, ZMYND10, ZMYND15, ZNF683, ZNRF4
Column: aging-13-202559-s002.xlsx-DEGs_45885_log2FC_2_p_0_05-Unnamed_7; aging-13-202559-s003.xlsx-Annotation-Supplementary_Table_2_The_GO_enrichment_analysis_summary_table_based_on_all_DEGs
Caption: in NOA, including two upregulated and 212 downregulated mRNAs (|log2fold change|≥2, p-value < 0.05) (**Supplementary Table 1**)

Genes (63): ACTN3, ANAPC2, APBB3, ARFGAP1, BABAM1, BAP1, CBR4, CCER1, CHD5, COASY, CYTH2, DDX56, DHX34, EEF1A1, ELL, EVI5L, FBXO9, FLII, FZR1, GAK, GDPD5, GNG3, GNL1, GTF2F1, HGS, HSF1, INTS1, KIF17, KLC4, MAP1S, MAP3K14, MTA1, NUTM1, PIGQ, PLEKHM2, POLR2E, PREPL, PRPF40B, PSMD3, RAD23A, RPE, RPS3A, SEPTIN4, SIRT7, SLC4A11, SMG9, SPTBN2, SYMPK, TAF6, TBL3, TMEM108, TMUB2, UBXN6, USF3, USP20, VARS1, ZBTB17, ZBTB48, ZC3H3, ZFPL1, ZNF213, ZNF653, ZSWIM8
Column: aging-13-202559-s005.xlsx-Subcluster1-Supplementary_Table_4_The_summary_of_hub_gene_sets_from_the_3_subclusters
Caption: MCODE plugin of Cytoscape was used to screen three subclusters (Supplementary Figure 1E and **Supplementary Table 4**)

Genes (7): ARHGEF39, C20orf96, CFAP119, E2F7, PARP6, PPP6R2, ZNF384
Column: aging-13-202559-s005.xlsx-Subcluster2-Gene_ID
Caption: MCODE plugin of Cytoscape was used to screen three subclusters (Supplementary Figure 1E and **Supplementary Table 4**)

Paper: PMC7993690
